Paper: PMC5310059
Source: Rummagene, which extracts columns of genes from supplementary tables. Genes are given as human symbols even where the study used another organism, and not in the table's order.

Column: 12881_2017_376_MOESM1_ESM.xlsx-Sheet1-Unnamed_3
Genes (6): PRF1, SH2D1A, STX11, STXBP2, UNC13D, XIAP
